Paper: PMC10844690 (part 1 of 2)
Gene lists read by software from the paper's tables and supplementary files (Rummagene). Names were converted to human gene symbols, whatever the organism studied; row order is not kept.

Column: JCMM-28-e18084-s006.xlsx-IRF_score-Unnamed_1
Genes (46): ABAT, ABCD1, ACADM, ACP5, ADAM28, ADAMTS3, ADRM1, AIF1, AIM2, AKT3, ASB2, ASGR2, B3GAT1, BTN2A2, C1QA, CBX6, CCL3L1, CCL5, CCR2, CD22, CD70, CD80, CDH1, CR2, CREB5, CXADR, CYP27A1, DLL3, GIPR, HLA-A, HLA-DMA, IFNA1, IFNG, IL17A, IL1B, IL6, INS, IRF1, KITLG, KRT9, LTA, SLC2A1, TLR2, TNF, TPSD1, VAMP3

Column: JCMM-28-e18084-s006.xlsx-IRF_score-Unnamed_2
Genes (46): AHCYL1, AHSA1, AQP9, AXL, BIRC3, C1QB, C1QC, CCL1, CCL3, CD101, CD14, CD180, CD19, CD55, CD72, CD86, CDA, CDH15, CDK5R1, CFP, CPA3, CSRP2, CYBB, DAB2, DDX55, DLL1, GAD1, HLA-B, HLA-DMB, IFNA2, IFNGR1, IL17RA, IL1A, IL1R1, IL7, IRF2, KRT10, NRP1, SMCO4, STX12, TBX21, TLR4, TNF, TNFRSF1A, TNFSF14, TPSAB1

Column: JCMM-28-e18084-s006.xlsx-IRF_score-Unnamed_3
Genes (48): ADAM8, ALDH1A2, ASGR1, BRIP1, BST2, BTN3A2, C1GALT1C1, C1QC, C2CD4A, C5orf15, CAPG, CCL14, CCL3L1, CD109, CD2, CD28, CD79B, CDH2, CHST15, CLEC5A, CMA1, DAPK1, DDX17, DLL4, DYRK2, FYN, GAD2, HLA-C, HLA-DMA, HLA-DOA, IFNA4, IFNGR2, IL1B, IL1RAP, IL4, IRAG2, IRF3, KRT12, MYC, MYD88, NIBAN3, PDCD1, PSME1, STX7, TLR5, TNFRSF14, TPSB2, TRADD

Column: JCMM-28-e18084-s006.xlsx-IRF_score-Unnamed_4
Genes (47): ACTG1, AHCYL2, ALDH3A2, BCL6, BLK, C1orf54, C2, C2CD4B, CAV1, CCL20, CCL23, CCL3L3, CCT6B, CD1D, CD86, CDH2, CDH3, CDHR1, CNPY3, CSF2, CTLA4, CTSG, DLC1, FADD, FCRL1, FOSB, FOXP3, HIGD1A, HLA-DMB, HLA-DOB, HLA-F, IFNA5, IRAK1, IRF4, JAK1, KRT13, MAPK11, NFKB1, NOTCH3, PLG, PSME2, PTPRN, RPL37A, S100A12, TNF, TRAF2, TRRAP

Column: JCMM-28-e18084-s006.xlsx-IRF_score-Unnamed_5
Genes (47): ABL1, ACTB, ALCAM, ALDH9A1, APOBEC3A, ARHGAP15, C4A, CA2, CARD8, CASP8, CCL26, CCL4, CCL8, CD19, CD200, CD207, CD37, CDH4, CNPY4, CRTAM, CXCR4, DCAF12, DNAJC12, FCRL3, FLT3LG, HLA-DMA, HLA-DOA, HLA-DPA1, HLA-G, IDH3A, IFNA6, IRAK4, IRF5, ITGA4, JAK2, KAT5, KRT14, MAML3, MAPK12, NOTCH3, PRSS3, PSME3, PTPRN2, RELA, RRP12, TRAF5, UPK3A

Column: JCMM-28-e18084-s006.xlsx-IRF_score-Unnamed_6
Genes (47): ABL2, ACTG1, AKR7A3, ALOX15, B3GALNT1, C4B, CASP10, CASP5, CCL14, CCL18, CCL5, CCND2, CD300LB, CD302, CD3D, CD83, CDH5, CORO1A, CPE, CPM, CREB1, CSF2RA, DRC2, DUSP6, DYNLL1, FCGR2A, FCRL5, GPR183, HLA-DMB, HLA-DOB, HLA-DPB1, HLA-E, HSPA8, IFNA7, IKBKB, IL3RA, IL5, IRF6, KRT15, L1CAM, MAML2, MAPK13, MS4A1, NOD2, PRSS2, STAT1, TRAF6

Column: JCMM-28-e18084-s006.xlsx-IRF_score-Unnamed_7
Genes (47): AMT, ANXA5, ATP5F1B, BBS12, CASP3, CCL16, CCNB1, CD209, CD34, CD3E, CD80, CD84, CEACAM3, CHUK, CIITA, CNR1, CRTC2, CSF3, CTSZ, FCGR2B, FCN1, FCRLA, GNAI1, GPR137B, GPRC5C, H2AX, HLA-DMA, HLA-DOA, HLA-DPA1, HLA-DQA1, HSPA1A, HSPD1, IFNA8, IRF7, ITGAL, KRT16, LIPA, MAGED1, MAML1, MAP3K7, MAPK14, MMP25, NR4A3, PRSS1, RAC1, STX18, TNFRSF17

Column: JCMM-28-e18084-s006.xlsx-IRF_score-Unnamed_8
Genes (45): ARL1, ATP5MG, ATP6V1B2, BID, BST1, CCL15, CCR7, CD33, CD3G, CD86, CD99, CNR2, CRTC3, CXCL1, FCGR3A, FGF2, FTL, GRIN1, H2AC20, HAL, HDAC9, HLA-DMA, HLA-DMB, HLA-DOB, HLA-DPB1, HLA-DQA2, HSPA2, ICA1, IFNA10, IKBKG, IL17C, IL3, IRF8, ITGB2, KRT17, LAMP3, LRP1, MTOR, NUCB2, RAC2, RBPJL, SEC22B, ST3GAL6, TAB1, TMPRSS2

Column: JCMM-28-e18084-s006.xlsx-IRF_score-Unnamed_9
Genes (46): ATIC, ATP6V1A, BAX, CCL23, CD151, CD28, CD36, CD69, CD99L2, CFL1, CSF2, CYTH1, DEPDC5, DUSP2, EIF1, FERMT3, GNG7, GPR18, H2AC12, HDGFL2, HLA-A, HLA-DMA, HLA-DMB, HLA-DOA, HLA-DPA1, HLA-DQA1, HLA-DQB1, HLA-E, HSPA1L, HSPA6, ICAM1, IFNA13, IL17F, IL6, INKA2, IRF4, IRF9, KRT18, LRRC42, NFKBIA, NRP2, OFD1, RAC3, RBPJ, TAB2, TMPRSS4

Column: JCMM-28-e18084-s006.xlsx-IRF_score-Unnamed_10
Genes (45): ATP5F1A, BCL2L1, CADM1, CCL13, CD47, CD8A, CDK5, CEBPA, CYCS, DAXX, DAZAP2, EIF4A1, ESCO2, FFAR2, GPSM3, H2AC1, HLA-B, HLA-DMB, HLA-DOA, HLA-DOB, HLA-DPB1, HLA-DQA2, HLA-DRA, HRAS, HSPA1B, HVCN1, IFNA14, IL11, IL12A, IL17RC, ITGA9, KLRC1, KRT19, KRT86, MARCO, MICAL3, NFKB1, NFKBIB, OGT, OSBPL1A, PDE6C, PORCN, SGCD, TGFB1, TMPRSS11D

Column: JCMM-28-e18084-s006.xlsx-IRF_score-Unnamed_11
Genes (45): ADA2, C1QB, CADM3, CAPZA1, CASP9, CCL7, CD48, CETN3, CTBS, DGKH, ETS1, FPR1, FUT4, H2AC25, HLA-C, HLA-DOA, HLA-DOB, HLA-DPA1, HLA-DQA1, HLA-DQB1, HLA-DRB1, HSPA6, IFNA16, IL10RB, IL12B, IL17RE, IL18BP, IL1A, KRAS, KRT31, MAK, MLST8, MMP12, NFKBIA, PDE4B, PDIA4, PKD2L2, PRKCB, PSMC4, RELA, RNASE3, RUBCN, SGCG, SPIB, TGFBR1

Column: JCMM-28-e18084-s006.xlsx-IRF_score-Unnamed_12
Genes (44): APAF1, BIRC2, CCL2, CD52, CLEC10A, CNTN1, CSE1L, CXCR1, DLL4, ELMOD3, EXO1, FASLG, FPR2, GPR65, H2AB3, HLA-DOB, HLA-DPA1, HLA-DPB1, HLA-DQA2, HLA-DRA, HLA-DRB3, HLA-F, HSPA4, ICAM2, IFNA17, IFNG, IL1B, IL23A, IL4R, KLRF1, KRT32, LILRA5, MNDA, NCF1, NFKB1, NRAS, OAS1, PHLDA1, S100A4, SERTAD2, SGCA, SNURF, TGFBR2, UPP1

Column: JCMM-28-e18084-s006.xlsx-IRF_score-Unnamed_13
Genes (44): AKT1, BIRC3, CCL27, CD53, CLEC4A, CNTN2, DPYD, ENTPD5, EXOC6, FAS, FRAT2, GEMIN6, H2AC8, HIVEP2, HLA-DPA1, HLA-DPB1, HLA-DQA1, HLA-DQB1, HLA-DRB1, HLA-DRB4, HLA-G, HSP90AA1, IFNA21, IFNGR1, IL21R, IL32, IL5RA, ILDR1, ITGAL, KRT33A, LGALS1, MAP2K1, MRC1, OAS2, PLA2G4A, RDX, RELA, SGCB, SIGLEC8, SIRPA, SMAD2, SPCS3, STEAP4, TNF

Column: JCMM-28-e18084-s006.xlsx-IRF_score-Unnamed_14
Genes (46): AKT2, CCL11, CCL2, CCNA1, CD59, CNTNAP1, CSF1, CSF1R, ERBB3, GNLY, GPR27, H2AC4, HLA-DMA, HLA-DPB1, HLA-DQA1, HLA-DQA2, HLA-DRA, HLA-DRB3, HLA-DRB5, HLA-E, HSP90AB1, IARS1, IFNGR2, IL1A, ITGAM, KIR2DS1, KRT33B, LAMA1, LAMP2, LONRF3, MAP2K2, MAPK7, MARCKSL1, METTL21A, MGAM, MS4A6A, OAS3, P2RY10, P2RY14, PNOC, PRF1, RAB27B, RRAGD, SLC6A4, SMAD3, TMED2

Column: JCMM-28-e18084-s006.xlsx-IRF_score-Unnamed_15
Genes (46): AKT3, BTNL8, C5AR2, CCL24, CD6, CEACAM8, CNTNAP2, CTSS, DACH1, ENG, EPO, F11R, FCRL2, GPT2, GZMB, HLA-A, HLA-DMA, HLA-DMB, HLA-DQA1, HLA-DQA2, HLA-DQB1, HLA-DRB1, HLA-DRB4, IL1B, IL4, ITK, JAK1, KIR2DS2, KLHL7, KRT34, LAMA2, LILRB5, MACROH2A2, MAPK1, MBP, NECTIN1, PARVG, PELO, PTGS2, RBMS3, RNASEL, SH2D6, SMAD4, SP100, TACSTD2, TOGARAM2

Column: JCMM-28-e18084-s006.xlsx-IRF_score-Unnamed_16
Genes (45): BACH2, BAD, CCL26, CD40LG, CD68, CLIC2, CXCR2, DAG1, DAPK2, DNAJB1, EGR3, ESAM, FCAR, GZMA, HLA-B, HLA-DMA, HLA-DMB, HLA-DOA, HLA-DQA2, HLA-DQB1, HLA-DRA, HLA-DRB3, HLA-DRB5, IL12A, IL21, INPP5F, JAK2, KIF11, KIR2DS5, KLRG1, KRT35, KRT80, MACROH2A1, MAPK3, MMP15, NECTIN2, NOS2, PLEK, PSAP, RNASE2, RNF125, SYNM, THPO, TNIP2, TXNIP

Column: JCMM-28-e18084-s006.xlsx-IRF_score-Unnamed_17
Genes (45): ABCA1, ADGRE3, BCL2, CCL28, CD28, CD34, CD4, CD40, CD7, COX7A2L, CR2, CYRIA, DMD, DNAJC3, DPP4, F11R, GZMH, H2AC19, HLA-C, HLA-DMB, HLA-DOA, HLA-DOB, HLA-DQB1, HLA-DRA, HLA-DRB1, HLA-DRB4, HSPA4, IGF1, IL12B, IL21R, KNTC1, KRT40, LAMC1, MS4A2, PILRA, PNPLA6, PRSS23, PTGER2, RAB38, SRA1, STAP1, STAT1, TLR2, TMPRSS3, TNFRSF10C

Column: JCMM-28-e18084-s006.xlsx-IRF_score-Unnamed_18
Genes (43): ABCB1, ACTG1, BASP1, CAMK2A, CCL17, CD96, CREB3L4, EIF2AK2, FASLG, FLT3, GATA3, GLG1, GZMK, H2AJ, HLA-DOA, HLA-DOB, HLA-DPA1, HLA-DRA, HLA-DRB1, HLA-DRB3, HLA-DRB5, HLA-F, HSPB6, IGH, IL12A, IL2, IL2RG, ITGA2B, KRT39, LCORL, LRRC32, MYD88, NUF2, PILRB, PLAU, PTGES2, PTGIR, TAGAP, TCL1A, TLN1, TMBIM6, TNF, TNFRSF6B

Column: JCMM-28-e18084-s006.xlsx-IRF_score-Unnamed_19
Genes (43): ACTB, ADAMTS12, AKNA, BIRC5, CAMK2D, CCL22, CD80, CFHR3, CSF1, CSF3R, DNTT, EIF2S1, FCER1A, FCGR1A, GABARAP, H2AB1, HLA-DOB, HLA-DPA1, HLA-DPB1, HLA-DRB1, HLA-DRB3, HLA-DRB4, HLA-G, IGSF6, IL12B, IL2RB, IL4, IRAK4, ISM2, ITGA4, ITGAL, JAK1, KRT23, LMNB1, MC5R, PQBP1, PRC1, PTPN11, S100A8, ST8SIA4, TLN2, TREM1, ZCCHC2

Column: JCMM-28-e18084-s006.xlsx-IRF_score-Unnamed_20
Genes (42): ANK1, ARHGAP25, CAMK2B, CCL4, CD86, CDC25C, CHRM3, CSNK2A2, EIF4G3, FN1, GPX1, H2AC17, HK3, HLA-DMA, HLA-DPA1, HLA-DPB1, HLA-DQA1, HLA-DRB3, HLA-DRB4, HLA-DRB5, HLA-E, IL12RB1, IL5, IRAK1, ITGA5, ITGA6, ITGB2, ITIH2, JAK3, KRT25, LCK, MICA, MS4A2, NOS2, PSAT1, RANBP3, S100A9, SLC18A2, STAB1, TEX264, TREML1, TRIM25

Column: JCMM-28-e18084-s006.xlsx-IRF_score-Unnamed_21
Genes (40): AMPD2, ANKRD22, CAMK2G, CCL21, CCL4L2, CD28, CDC7, CLEC7A, CSTA, EIF4G1, FCER1G, FSTL1, H2AC18, HLA-DMB, HLA-DPB1, HLA-DQA1, HLA-DQA2, HLA-DRB4, HLA-DRB5, HSPA5, ICAM1, IFNG, IKZF1, IL10, IL12RB2, IL6, ITGA8, ITGB3, KDM4C, KRT23, KRT28, MPL, MPZL1, NCAM1, RAN, RGS1, RHOA, RIGI, TRAF6, VNN1

Column: JCMM-28-e18084-s006.xlsx-IRF_score-Unnamed_22
Genes (40): B3GALT2, CANX, CCL4L1, CD27, CENPF, CLTB, COL23A1, CSTB, EIF4G2, FABP1, FES, FUCA1, H2AC11, HLA-DOA, HLA-DQA1, HLA-DQA2, HLA-DQB1, HLA-DRB5, IFIH1, IFNG, IFNGR1, IL10, IL15, IL2, IL6R, IL9, IRGM, ITGA9, KIR2DS4, KRT24, NCR2, NKG7, PROK2, RTKN2, SLC25A37, SRC, TAB1, TGFB1, TYK2, XPO1

Column: JCMM-28-e18084-s006.xlsx-IRF_score-Unnamed_23
Genes (40): B2M, C1orf162, CALR, CAMTA1, CCL20, CCND1, CD38, CD80, COL4A4, CTPS1, CXCR6, FABP5, GBP3, H2AC21, HLA-A, HLA-DOB, HLA-DQA2, HLA-DQB1, HLA-DRA, IFNGR1, IFNGR2, IL10, IL6ST, ITGAM, KIRREL3, KRT27, NLRX1, NOS2, NPL, NRP1, PIK3IP1, RALB, SAMSN1, STAT4, SYK, TAB2, TGFB1, TGFB2, TNFSF13, TNFSF14

Column: JCMM-28-e18084-s006.xlsx-IRF_score-Unnamed_24
Genes (39): CANX, CARD9, CASP8, CCL1, CCR9, CD86, CLEC17A, COL5A3, CTSD, DHFR, FADD, FZD2, GLS2, H2AZ2, HLA-B, HLA-DPA1, HLA-DQB1, HLA-DRA, HLA-DRB1, IFNGR2, IL13, ITGAV, JAK2, KRT20, MAP3K7, MAVS, PDCD1LG2, PDIA3, PTRH2, RETNLB, SDCBP, SELL, SOCS1, STAT1, TBX21, TGFB3, TNFSF13, TNFSF13B, TREML4

Column: JCMM-28-e18084-s006.xlsx-IRF_score-Unnamed_25
Genes (38): BID, C3, CALR, CCL25, CD28, CD40, CHUK, CLEC9A, DAB1, EVI5, FST, GASK1B, GRB2, H2AC7, HLA-C, HLA-DPB1, HLA-DRA, HLA-DRB1, HLA-DRB3, IGH, IL23A, IL5, IRF3, ITGB1, JAK1, KRT38, MFAP3L, MYD88, NFATC2IP, PDCD6, PPP3CA, RNF141, RUNX3, TBX21, TIMM13, TNFSF13B, TRAT1, VNN2

Column: JCMM-28-e18084-s006.xlsx-IRF_score-Unnamed_26
Genes (36): CCL11, CCL18, CR1, CYCS, DLEU7, GATA2, GSTA4, H2AZ1, HLA-DMA, HLA-DQA1, HLA-DRB1, HLA-DRB3, HLA-DRB4, HLA-F, HNMT, IFNB1, IKBKB, IL12A, IL23R, IL4, IRAK1, ITGB7, JAK2, KRT37, LST1, LTB, MICB, MINPP1, PPP3CB, PRDX1, PTGDR2, SEC14L1, TAPBP, TNFRSF13B, XPO6, ZAP70

Column: JCMM-28-e18084-s006.xlsx-IRF_score-Unnamed_27
Genes (34): BCL2, CASP9, CCL19, CLEC4C, CR1L, DOC2B, GMPR, H2AC15, HELLS, HLA-DMB, HLA-DQA2, HLA-DRB3, HLA-DRB4, HLA-DRB5, HLA-G, IFT80, IKBKG, IL12B, IL12RB1, IL5, IRAK4, ITGB8, KIR2DL1, KRT36, MSRB1, PPP3CC, RAE1, RPS24, SLC15A3, STAT1, TAP1, TNF, TNFRSF17, TP53

Column: JCMM-28-e18084-s006.xlsx-IRF_score-Unnamed_28
Genes (35): C3, CASP3, CCL21, CD4, CDC5L, CIITA, CTLA4, EMP1, EMP3, H2AC6, HDC, HLA-DOA, HLA-DQB1, HLA-DRB4, HLA-DRB5, HLA-E, IL12A, IL1A, IL2, IL26, IL3, ITGAM, JAM2, KIR2DL3, KRT1, NFKBIA, NFKBIB, PPP3R1, RAET1E, RPS7, TAP2, TNFAIP2, TNFRSF13C, TRAF6, TYK2

Column: JCMM-28-e18084-s006.xlsx-IRF_score-Unnamed_29
Genes (35): C5, CD300LF, CD8A, CXCL1, F12, FASLG, FGF18, H2AC13, HEY1, HLA-DOB, HLA-DRA, HLA-DRB5, IFNG, IGH, IL12B, IL1B, ITGB2, JAM3, KIR3DL1, KRT26, LAIR2, MAP3K7, MYH7, NFKB1, NFKBIA, NME8, PPP3R2, PRG2, RAB5A, RFX5, RPS9, SIGLEC7, STAT3, TPO, UBD

Column: JCMM-28-e18084-s006.xlsx-IRF_score-Unnamed_30
Genes (34): ABTB1, ACTR3, AICDA, CD8B, CFP, CXCL2, DBNL, FAS, FGG, FRMD4A, FURIN, FUT5, H2AC14, HLA-A, HLA-DPA1, HLA-DRB1, HOXA1, IGH, IL12RB2, IL2, IL6, KIR3DL2, L1CAM, MYH6, NFATC1, NFKB1, RAB5B, RELA, RFXANK, RNASE3, RORC, SIGLEC9, TAB1, TG

Column: JCMM-28-e18084-s006.xlsx-IRF_score-Unnamed_31
Genes (33): C3, CCL13, CD40, CD40LG, CD80, CD8B2, CRYBB1, CXCL3, EPX, FCGR1A, FZR1, GAB3, H2AC16, HLA-B, HLA-DPB1, HLA-DRB3, HS2ST1, IL11, IL12RB1, KLHL21, LRRC4, NCR1, NFATC2, PRF1, RAB1A, RAB5C, RELA, RFXAP, RORA, TAB2, TLR2, TNF, TYRO3

Column: JCMM-28-e18084-s006.xlsx-IRF_score-Unnamed_32
Genes (30): CALCOCO2, CD40, CD40LG, CD86, CFB, CHST12, CXCL5, EEA1, FCGR2A, FOSL1, GATM, GZMB, H2AB2, HIF1A, HLA-C, HLA-DQA1, HLA-DRB4, HRH1, HS3ST1, IL18, IL6, KIR3DL2, LRRC4B, MAPK1, NFATC3, NFYA, PHRF1, SLA, STAT4, TLR9

Column: JCMM-28-e18084-s006.xlsx-IRF_score-Unnamed_33
Genes (29): BCL11B, CD28, CFD, CLIC3, CXCL6, FCGR2C, GFPT2, H2BC15, HLA-DMA, HLA-DQA2, HLA-DRB5, HLA-F, HSP90AA1, ICOS, IFNG, IGFBP5, IL2, KIR3DL1, LRRC4C, MAPK3, MYD88, NFATC4, NFYB, PIK3C3, RIGI, TLR2, TLR3, TSLP, WNT5B

Column: JCMM-28-e18084-s006.xlsx-IRF_score-Unnamed_34
Genes (30): CD44, CDH3, CFH, CXCL8, FCGR3A, GPR25, H2BC9, HLA-DMB, HLA-DQB1, HLA-G, HSP90AB1, ICOSLG, IL18, IL2, IL2RB, IRF7, IVNS1ABP, KANK2, KIR2DL2, KIR3DL3, MADCAM1, MAPK8, MAVS, NFYC, SIGLEC5, SLC7A7, TFRC, TICAM1, TLR4, TNF

Column: JCMM-28-e18084-s006.xlsx-IRF_score-Unnamed_35
Genes (27): AHR, CREB1, FCGR3B, GREM2, H2BC14, HGS, HLA-A, HLA-DOA, HLA-DRA, HLA-E, IL18R1, IL2RG, IL4, JUN, KIR2DL1, KIR2DL2, KIT, LDB3, MAG, MAPK10, MBL2, MYL6B, PPBP, SLAMF9, SPP1, TLR3, TRAF3

Column: JCMM-28-e18084-s006.xlsx-IRF_score-Unnamed_36
Genes (26): ATP6V1A, FASLG, FOS, H2BW1, HAVCR1, HLA-B, HLA-DMA, HLA-DOB, HLA-DRB1, IL17A, IL18RAP, IL2RA, IL5, ITGA4, JAK1, KIR2DL1, KIR2DL3, LGMN, MAPK9, MASP1, MPZ, NAA16, PF4, TBK1, TICAM1, TREM2

Column: JCMM-28-e18084-s006.xlsx-IRF_score-Unnamed_37
Genes (24): ATP6V1B1, FAS, H2BC1, HLA-C, HLA-DMB, HLA-DPA1, HLA-DRB3, HSD11B1, IKBKE, IL10, IL17F, IL7R, IRAK4, ITGB1, JAK3, JUN, KIR2DL3, KIR2DL5A, MAP2K3, MASP2, MPZL1, PF4V1, TGFB1, UBASH3A

Column: JCMM-28-e18084-s006.xlsx-IRF_score-Unnamed_38
Genes (24): ATP6V1B2, CXCL9, H2BC18, HLA-DOA, HLA-DPB1, HLA-DRB4, HLA-F, HUNK, IGH, IL22, IRAK1, IRF3, IRF7, KIR2DL4, KIR3DL2, MAP2K6, NECTIN1, PRF1, PTGS2, STAT5A, TFRC, TGFB2, TNF, YBX2

Column: JCMM-28-e18084-s006.xlsx-IRF_score-Unnamed_39
Genes (25): ATP6V1C2, C1QA, CCDC88A, CD38, CREBBP, CXCL10, CYP27B1, GZMB, H2BC17, HLA-DMA, HLA-DOB, HLA-DQA1, HLA-DRB5, HLA-G, IGF2, IL6, IRF3, KIR2DL5A, KIR3DL1, MAPK11, NEO1, PRKCB, STAT5B, TGFB3, TRAF6

Column: JCMM-28-e18084-s006.xlsx-IRF_score-Unnamed_40
Genes (25): ATP6V1C1, C1QB, CD4, CD7, CLEC1A, CXCL11, EIF3M, EP300, H2BC3, HLA-DMB, HLA-DPA1, HLA-DQA2, HLA-E, IFNA1, IL1A, IL2, IL23A, KIR3DL3, KLRC1, LTA, MAP3K7, MAPK12, NCF1, NTNG1, RCSD1

Column: JCMM-28-e18084-s006.xlsx-IRF_score-Unnamed_41
Genes (24): ATP6V1D, C1QC, CD2, CXCL13, FASLG, H2BC8, HLA-A, HLA-DOA, HLA-DPB1, HLA-DQB1, IFNA2, IL17A, IL1B, KLRC1, KLRC2, LCK, MAPK13, NCF2, NTNG2, RYR1, TAB1, THBD, TLR4, TNF

Column: JCMM-28-e18084-s006.xlsx-IRF_score-Unnamed_42
Genes (24): ATP6V1E2, C1R, CD3E, CD5, CXCL12, FAS, H2BC13, HLA-B, HLA-DOB, HLA-DQA1, HLA-DRA, IFNA4, IL1A, KLRC3, KLRD1, MAPK14, NCAM1, NCF4, PDPN, PTH, SAV1, TAB2, TGFB1, TLR7

Column: JCMM-28-e18084-s006.xlsx-IRF_score-Unnamed_43
Genes (22): ATP6V1E1, C1S, CD1A, CD3G, CHUK, CSF1, CXCL14, CYBB, H2BC4, HLA-C, HLA-DPA1, HLA-DQA2, HLA-DRB1, IFNA5, IL1B, KLRC4, MYD88, NCAM2, PRF1, SELE, TGFB2, VCAM1

Column: JCMM-28-e18084-s006.xlsx-IRF_score-Unnamed_44
Genes (22): ADGRE1, ATP6V1F, C2, CCL5, CD1B, CD247, CYBA, GZMB, H2BC5, HLA-DPB1, HLA-DQB1, HLA-DRB3, HLA-F, IFNA6, IKBKB, IRAK4, KLRD1, NFASC, SELP, TGFB3, TNFSF11, XCL1

Column: JCMM-28-e18084-s006.xlsx-IRF_score-Unnamed_45
Genes (21): ATP6V1G1, C4A, CD1C, CD3D, CD40LG, H2BC6, HLA-DQA1, HLA-DRA, HLA-DRB4, HLA-G, IFNA7, IKBKG, IL6, IRF7, KIR2DS1, MAPK1, NRCAM, SH3KBP1, SMAD2, TNFRSF11A, XCL2

Column: JCMM-28-e18084-s006.xlsx-IRF_score-Unnamed_46
Genes (21): ATP6V1A, ATP6V1G3, C4B, CD1D, CD40, CX3CL1, H2BC10, HLA-DQA2, HLA-DRB1, HLA-DRB5, HLA-E, IFNA8, IL1A, KIR2DS3, MAPK3, NEGR1, NFKBIA, SIT1, SMAD3, TNF, ZAP70

Column: JCMM-28-e18084-s006.xlsx-IRF_score-Unnamed_47
Genes (21): ATP6V1B1, ATP6V1G2, B2M, C5, CD1E, ELK1, H2BC21, HLA-A, HLA-DQB1, HLA-DRB3, IFNA10, IL10, IL12A, IL1B, IL4, KIR2DS4, LAT, NFKBIB, OCLN, SLC35B3, STAT3

Column: JCMM-28-e18084-s006.xlsx-IRF_score-Unnamed_48
Genes (20): ATP6V0E1, ATP6V1B2, C3AR1, CD4, FDPS, FOS, H2BC11, HLA-B, HLA-DRA, HLA-DRB4, IFNA13, IL12B, IL21, IL5, IL6, KIR2DS5, NFKB1, PECAM1, PLCG1, SIGLEC10

Column: JCMM-28-e18084-s006.xlsx-IRF_score-Unnamed_49
Genes (21): ATP6V0E2, ATP6V1C2, C5AR1, CD8A, H2BC12, HLA-C, HLA-DRB1, HLA-DRB5, IFNA14, IL10, IL12A, IL2, IL21R, JUN, KIR2DS2, PPP3CA, PTPRF, RELA, RIGI, SKAP1, VDAC1

Column: JCMM-28-e18084-s006.xlsx-IRF_score-Unnamed_50
Genes (21): ATP6V1C1, CD74, CD8B, FCGR1A, H2BC26, HLA-DRB3, HLA-F, IFI30, IFIH1, IFNA16, IGH, IL12A, IL12B, IL18, IL23A, MAPK11, PPP3CB, PTPRM, SLC25A4, TCIRG1, THUMPD2

Column: JCMM-28-e18084-s006.xlsx-IRF_score-Unnamed_51
Genes (21): ATP6V0A2, ATP6V1D, CD8B2, CREBBP, FCGR2A, H2BC7, HLA-DRB4, HLA-G, IFNA17, IL12B, IL23R, IL37, LGMN, MAPK12, MAVS, PPP3CC, SELE, SLC25A5, TIGIT, TNF, TSHR

Column: JCMM-28-e18084-s006.xlsx-IRF_score-Unnamed_52
Genes (21): ATP6V0A4, ATP6V1E2, CD3D, CGA, CTSB, CXCL8, EP300, FCGR2B, H2BW2, HLA-DRB5, HLA-E, IFNA21, IL19, MAPK13, PPP3R1, RORC, SELL, SLC25A6, TNF, TRAF3, ZEB2

Column: JCMM-28-e18084-s006.xlsx-IRF_score-Unnamed_53
Genes (20): ATP6V0A1, ATP6V1E1, BCL2, CCL2, CD3E, CD4, CD80, ENC1, FCGR2C, HLA-DMA, IFNB1, IKBKE, IL10, IL20, MAPK14, PPP3R2, RORA, SELP, SLC25A31, TSHB

Column: JCMM-28-e18084-s006.xlsx-IRF_score-Unnamed_54
Genes (19): ATP6V0D1, ATP6V1F, BCL2L1, CCL5, CD3G, CD86, FCGR3A, FOXP3, HLA-DMB, IFNAR1, IFNG, IL10RA, IL24, LCK, NFATC1, RETREG1, SELPLG, TBK1, VDAC2

Column: JCMM-28-e18084-s006.xlsx-IRF_score-Unnamed_55
Genes (19): ATP6V0D2, ATP6V1G1, BIRC2, CD28, CD3E, CXCL10, FBXO30, FCGR3B, HLA-DOA, IFNA1, IFNAR2, IFNGR1, IL10RB, IL17A, MME, NFATC2, SDC1, TNF, VDAC3

Column: JCMM-28-e18084-s006.xlsx-IRF_score-Unnamed_56
Genes (19): ATP6V1G3, ATP6V1H, BIRC3, CD3G, CD9, CTSS, FCAR, FCGR2C, HLA-DOB, ICAM1, IFNA2, IFNGR2, IL17F, JAK1, LTA, NFATC3, PRF1, SDC2, TSPO

Column: JCMM-28-e18084-s006.xlsx-IRF_score-Unnamed_57
Genes (19): ATP6V0C, ATP6V1G2, CD19, CD247, CLEC4E, FPR3, HLA-DPA1, IFNA1, IFNA4, IL22, ITGAL, JAK1, PRKCQ, SDC3, STAC, TNFSF14, TYK2, VAC14, XIAP

Column: JCMM-28-e18084-s006.xlsx-IRF_score-Unnamed_58
Genes (19): ATP6V0B, ATP6V0E1, BIRC7, CD22, CD3D, CHUK, FCER1G, FPR2, HLA-DPB1, IFNA2, IFNA5, IL4R, ITGB2, JAK2, LTC4S, RANBP1, SDC4, STAT1, TNFSF10

Column: JCMM-28-e18084-s006.xlsx-IRF_score-Unnamed_59
Genes (19): ATP6AP1, ATP6V0E2, CD24, CLEC7A, FPR1, HLA-DQA1, ICAM1, IFNA4, IFNA6, IKBKB, IL2RG, IL34, LY96, MAD1L1, MAN1B1, STAT1, STAT2, VCAM1, ZAP70

Column: JCMM-28-e18084-s006.xlsx-IRF_score-Unnamed_60
Genes (19): CSF1, HLA-DMA, HLA-DQA2, IFNA5, IFNA7, IGH, IKBKG, IRF9, LAT, MAD2L1, MDH1, MS4A1, PLG, RAB7A, SRC, STAT6, TCIRG1, TLR4, VCAN

Column: JCMM-28-e18084-s006.xlsx-IRF_score-Unnamed_61
Genes (18): ALCAM, ATP6V0A2, BUB1B, CCR1, CFI, CR2, EIF2AK2, GATA3, HLA-DMB, HLA-DQB1, HSPA8, IFNA6, IFNA8, MMD, NFKBIA, PLCG1, RAB7B, SYK

Column: JCMM-28-e18084-s006.xlsx-IRF_score-Unnamed_62
Genes (18): ATP6V0A4, BUB3, CARD9, CCR2, CD37, HLA-DOA, HLA-DRA, HSPA1A, IFNA10, IFNA7, IL10, NECTIN2, NFKBIB, OAS1, PPP3CA, RGS16, RILP, SELPLG

Column: JCMM-28-e18084-s006.xlsx-IRF_score-Unnamed_63
Genes (18): ANAPC1, ATP6V0A1, CCR3, CD2, DYNC1H1, HLA-DOB, HLA-DRB1, HSPA2, IFNA13, IFNA8, IGH, IL12A, IL13, MALT1, NFKBIE, OAS2, PPP3CB, SELP
